Paper: PMC6274780
Gene lists read by software from the paper's tables and supplementary files (Rummagene). Names were converted to human gene symbols, whatever the organism studied; row order is not kept.

Column: ijms-19-03547.nxml--Gene_Symbol
Caption: on 13q32.3, etc. are not directly regulated by FOXO1, rather strongly associated with PS (**Table 3**)  Key genes strongly associated with the survival of PS patientGDF3FPR2ALBAGO1GATA6GATA4GJA3JAG2CITED1RYR3NKX2-3RARBSIRT4TBX4AKT3CDKN2BPCK2
Genes (19): FPR1, GATA4, TBX5, UROD, GJA1, RYR2, JAG1, AFP, RARA, GATA6, AGO2, NODAL, CITED2, AKT1, CDKN2A, PCK1, NKX2-5, CXCL12, SIRT1

Column: ijms-19-03547.nxml--Paralog
Genes (17): PCK2, RARB, AKT3, ALB, RYR3, NKX2-3, CITED1, GJA3, SIRT4, JAG2, CDKN2B, GATA6, GDF3, TBX4, AGO1, GATA4, FPR2
